Gene lists read by software from the paper's tables and supplementary files (Rummagene). Names were converted to human gene symbols, whatever the organism studied; row order is not kept.

Genes (13): IL10, FLT3LG, IDO1, CSF1, VEGFA, GAPDH, IL4, VTCN1, IL6, MT-CO2, CD274, CD33, PDCD1LG2
Column: v1.xml-Table_I-Gene

Paper: PMC2923483
